Gene lists read by software from the paper's tables and supplementary files (Rummagene). Names were converted to human gene symbols, whatever the organism studied; row order is not kept.

Genes (1812): AAGAB AAK1 AASS ABCA5 ABCB9 ABCC1 ABHD17B ABHD18 ABHD2 ABL2 ACACB ACER2 ACER3 ACP6 ACTR3B ACVR2A ADAM22 ADAM32 ADAMTS13 ADAMTS17 ADAMTS18 ADAMTS19 ADAMTS6 ADAMTSL1 ADARB1 ADCY5 ADCY7 ADCY9 ADGRB3 ADGRV1 ADNP ADPGK ADRA1A AEBP2 AFF1 AFF2 AFF3 AFF4 AFG2A AFMID AFTPH AGK AGO2 AGO4 AGTPBP1 AHCTF1 AIM2 AJAP1 AK9 AKAP10 AKAP12 AKAP7 AKR1E2 AKTIP ALDH8A1 ALMS1 ALS2 AMBRA1 AMZ2 ANK3 ANKAR ANKH ANKIB1 ANKMY1 ANKRD13C ANKRD17 ANKRD26 ANKRD27 ANKRD36 ANKRD36B ANKRD36C ANKS1B ANO10 ANO4 ANO5 AOPEP AP3B2 AP4E1 APBB2 APLF APOOL APPL1 APTX ARFGEF2 ARFGEF3 ARHGAP10 ARHGAP12 ARHGAP17 ARHGAP26 ARHGAP28 ARHGAP32 ARHGAP44 ARHGAP5 ARHGEF10L ARHGEF12 ARHGEF19 ARHGEF26 ARHGEF28 ARHGEF7 ARID1A ARID1B ARID2 ARID4A ARK2C ARL13B ARMC2 ARMCX4 ARPP21 ARSG ASAP1 ASH1L ASPHD1 ASXL1 ASXL2 ASXL3 ATAD2B ATE1 ATF1 ATF7IP2 ATG2B ATG4C ATG7 ATOSA ATP11C ATP23 ATP2A1 ATP2B4 ATP5F1C ATP6V0A1 ATP8A2 ATP8B4 ATP9A ATP9B ATR ATRNL1 ATXN10 ATXN2 ATXN3 ATXN7 ATXN7L1 AURKA AUTS2 AXDND1 B3GLCT B3GNT2 B4GALT6 BACE2 BACH1 BACH2 BANP BARD1 BAZ1A BBS9 BBX BCAS3 BCL11B BCLAF3 BCORL1 BDP1 BEND6 BICD1 BICDL1 BIRC6 BMP2K BMPER BMPR1B BMPR2 BNC2 BOC BPTF BRAF BRCA1 BRD10 BRIP1 BRPF3 BRWD1 BRWD3 BTAF1 BTBD10 BTBD7 BTBD8 BTBD9 BUD23 C19orf44 C21orf58 C2CD3 C2CD5 C2orf42 C6orf136 CA13 CA8 CACHD1 CACNA1A CACNA1B CACNA1C CACNA1E CACNA2D3 CACTIN CAMK1D CAMKMT CAMSAP1 CAMSAP2 CAMTA1 CAPS2 CARF CARM1 CARMIL1 CASK CASP8AP2 CATSPERE CATSPERG CBFA2T2 CBL CC2D1A CCDC102A CCDC102B CCDC126 CCDC134 CCDC138 CCDC14 CCDC146 CCDC148 CCDC150 CCDC171 CCDC18 CCDC191 CCDC40 CCDC57 CCDC62 CCDC66 CCDC7 CCDC9 CCDC91 CCHCR1 CCNB1 CCPG1 CCSER1 CCSER2 CCT6B CCZ1 CCZ1B CD2AP CDC14A CDC14B CDC25C CDC42BPA CDCA7 CDH10 CDH12 CDH18 CDH23 CDH4 CDK13 CDK19 CDK8 CDKL4 CDR2 CDYL CDYL2 CELSR1 CENPI CEP112 CEP126 CEP128 CEP135 CEP162 CEP192 CEP250 CEP290 CEP295 CEP350 CEP70 CEP72 CEP85 CEP85L CEP89 CFAP251 CFAP43 CFAP57 CHAF1A CHAF1B CHD2 CHD5 CHD6 CHD7 CHD9 CHEK2 CHIC1 CHN1 CHRNB1 CHST12 CHST15 CIT CLASP1 CLASP2 CLEC16A CLEC2D CLIP1 CLIP2 CLIP4 CLPX CLTCL1 CLVS1 CMTM3 CMTM8 CNIH3 CNKSR2 CNOT6 CNOT6L CNST CNTLN CNTNAP2 CNTNAP3B CNTNAP3C CNTNAP5 CNTRL CNTROB COA1 COCH COG2 COG6 COG7 COP1 COPZ2 CORIN CORO1C CPEB3 CPNE5 CPSF6 CREB5 CREBBP CREM CRIM1 CRKL CRPPA CRTC3 CRYBG3 CSGALNACT2 CSMD1 CSMD3 CSNK1G3 CSPP1 CTBP1 CTC1 CTCF CTDP1 CTNNA2 CUBN CUL5 CUX1 CWC27 CYP24A1 CYP39A1 DAB1 DACH1 DAGLB DBP DCAF1 DCAF17 DCAF4 DCBLD2 DCDC1 DCLK2 DCUN1D4 DDI2 DDX3Y DEF6 DEK DENND1A DENND1B DENND2A DENND4A DENND4C DEPDC1B DGKB DGKD DGKE DGKH DHDDS DHTKD1 DHX29 DHX33 DHX34 DHX35 DIAPH3 DICER1 DIP2C DIPK2A DISP3 DLG3 DLG5 DMC1 DMGDH DMXL2 DNA2 DNAAF11 DNAAF9 DNAH14 DNAH5 DNAH6 DNAI3 DNAI4 DNAJB12 DNAJC16 DNAJC3 DNAJC6 DNM3 DNMT3B DOCK1 DOCK11 DOCK4 DOCK5 DOP1A DOP1B DPP10 DPP8 DPY19L1 DPYD DRC1 DROSHA DSCAM DSCAML1 DTL DTNBP1 DTWD2 DYM DYNC1H1 DYNC2H1 DYNC2I1 DYRK1A DZIP3 EAF2 EBF1 ECE1 ECPAS ECSIT EDC3 EDIL3 EEF1AKMT1 EEF2K EEFSEC EFCAB13 EFCAB6 EGF EGLN3 EHBP1 EHMT1 EIF3C EIF4G3 ELAVL2 ELF2 ELK4 ELMOD3 ELP3 EMB EMC2 EML5 EML6 EMSY ENGASE ENO3 ENOX1 EP300 EPB41 EPB41L4A EPB41L5 EPHA3 EPHB4 EPM2A EPN2 EPS15 ERBB2 ERBB4 ERBIN ERC1 ERC2 ERCC6 ERCC6L2 ERI3 ERMARD ERN1 ESCO1 ESPL1 ESYT2 ETV6 EVI5 EXO5 EXOC6 EXOC6B EXOSC1 EYA3 EZH1 EZH2 FAAH FAM114A2 FAM117B FAM120A FAM135A FAM13B FAM151B FAM169A FAM171A1 FAM185A FAM193A FAM193B FAM216A FAM227A FANCB FANCC FANCL FANCM FARP2 FARS2 FARSA FASTKD1 FAT1 FAT3 FBF1 FBN3 FBXL13 FBXL16 FBXL17 FBXL4 FBXO11 FBXO24 FBXO7 FBXO9 FBXW4 FBXW7 FBXW8 FCHO1 FCHO2 FCHSD2 FCSK FEM1C FGD1 FGD4 FGD6 FGFR1 FGFR2 FGGY FHIP2A FHIT FKBP3 FKBP8 FLVCR1 FLVCR2 FMN1 FMN2 FMNL2 FNBP4 FNDC3B FOCAD FOXJ3 FOXK2 FOXN2 FOXN3 FRYL FSIP1 FSIP2 FTO FUNDC1 FUT8 FUT9 GABPB1 GABPB2 GABRB2 GABRG3 GALK2 GALNT13 GALNT17 GALNT18 GAN GAPVD1 GARIN1A GARNL3 GARRE1 GAS2 GATAD2B GCLM GDAP2 GFM2 GFPT2 GFRA1 GGA1 GGA3 GIN1 GINM1 GKAP1 GLCE GLE1 GLI3 GLIS2 GLIS3 GLT8D2 GLYATL2 GMIP GNAO1 GNB4 GNG4 GOLGA1 GON4L GPATCH1 GPBP1L1 GPHN GPHRB GPLD1 GPR158 GPR161 GRB10 GRB14 GREB1L GRHL1 GRHPR GRID1 GRIK4 GRIK5 GRIN2A GRIN2B GRIP1 GRK3 GRK4 GRM1 GRM4 GRM8 GSK3B GTF2H2 GTF2I HABP4 HAS2 HAT1 HDAC11 HDAC9 HDX HECTD1 HECTD4 HECW1 HECW2 HELQ HERC1 HERC2 HERPUD2 HFM1 HHAT HIBADH HIF3A HIPK2 HIPK3 HLCS HMBOX1 HMGCL HMGCLL1 HNRNPA2B1 HOMER1 HOMER3 HOOK3 HORMAD2 HP1BP3 HPCAL1 HPRT1 HPS4 HPS5 HROB HTT HUWE1 HYCC1 HYDIN HYKK IBTK ICA1 ICE2 IFNLR1 IFT38 IFT46 IFT74 IGDCC4 IGF1R IGF2BP1 IGF2R IGSF1 IGSF9B IKBKB IL20RB ILKAP IMPG2 INO80 INPP4B INPP5B INTS2 INTS6L INTU IQCK IQSEC3 IQUB IRAK1BP1 ITFG2 ITPKC ITPR2 ITSN1 ITSN2 JCAD JPH1 KANSL1 KANSL1L KANSL2 KAT6A KAT6B KATNAL1 KATNAL2 KAZN KCNH5 KCNH7 KCNH8 KCNJ6 KCNK10 KCNK2 KCNMA1 KCNN2 KDM1B KDM4B KDM4C KDM7A KDM8 KHDRBS2 KIAA0825 KIAA1217 KIAA1328 KIAA1549 KIAA1549L KIAA1958 KIF15 KIF16B KIF18A KIF20B KIF24 KIF26B KIF27 KIF2C KIFAP3 KITLG KLC1 KLHDC10 KLHDC4 KLHL1 KLHL20 KLHL24 KLHL29 KLHL3 KLHL32 KLHL5 KLHL8 KLRD1 KMT2C KMT5B KRABD5 KREMEN1 L3MBTL4 LARGE1 LARP1B LARP4 LARP4B LATS1 LATS2 LBR LCA5 LCAT LCLAT1 LCORL LDB2 LDLR LDLRAD3 LDLRAD4 LEPROTL1 LHFPL2 LIFR LIMS1 LIN54 LIN9 LINS1 LMBR1 LMBR1L LMF1 LMO1 LMTK2 LNPK LNX2 LPAR1 LPAR3 LPP LPXN LRBA LRCH1 LRCH3 LRGUK LRP1B LRP4 LRP5 LRP6 LRRC39 LRRC49 LRRC4C LRRC7 LRRCC1 LRRFIP1 LRRIQ1 LYG1 LYPD6 LYPLAL1 LYST LZIC MAGI1 MAGI2 MAGI3 MALT1 MAML2 MAML3 MAN1A2 MAN2A1 MAN2B2 MANBA MAP3K1 MAP3K13 MAP3K21 MAP3K4 MAP3K5 MAP7 MAPDA MAPK4 MAPK8 MAPK9 MARCHF8 MARK4 MAST4 MBD2 MBD5 MBOAT2 MBTD1 MBTPS2 MCCC1 MCF2L2 MCM10 MCTP2 MCU MDGA1 MDGA2 MDN1 MED12L MED13 MED13L MED23 MEF2D MEGF10 MERTK METTL25 METTL3 METTL6 METTL8 MFN2 MFSD11 MFSD2A MFSD6 MFSD8 MGA MGAT5 MIA2 MIB1 MICU3 MID2 MIER1 MIER2 MIGA1 MIMS1 MINAR1 MINDY3 MIPOL1 MITD1 MKLN1 MLH3 MLLT10 MNT MORC3 MORN3 MPP1 MPP3 MPPED2 MROH1 MRPL22 MRPS35 MRRF MSANTD1 MSH3 MTA3 MTCL1 MTCL2 MTHFD2L MTM1 MTMR3 MTNAP1 MTO1 MTR MTRF1 MTSS1 MTUS1 MTUS2 MVB12B MYCBP2 MYO10 MYO16 MYO19 MYO5B MYO9A MYO9B MYOM2 MYT1L N4BP1 N4BP2L2 NAA15 NAA16 NAA25 NAA35 NAALADL2 NAB1 NAGPA NALCN NALF1 NAPEPLD NARS2 NAV1 NAV3 NBPF1 NCAM1 NCBP3 NCOA1 NCOA2 NCOA3 NCOA6 NCOR2 NDST3 NDST4 NDUFS1 NEBL NECTIN3 NEDD4 NEIL3 NEK1 NEK11 NEK4 NEK7 NEMF NEMP2 NETO2 NEXMIF NF1 NFASC NFAT5 NFATC1 NFIB NFIC NFIX NFKB1 NFX1 NHLRC2 NHS NHSL1 NIPBL NKAIN1 NKAIN2 NLGN4X NLK NMNAT1 NMRAL1 NNT NOD1 NOL10 NOM1 NOS2 NOX4 NPAS2 NPAS3 NPEPPS NPHP1 NPHP4 NPRL3 NR2C2 NR4A3 NR6A1 NRF1 NRG1 NRG2 NRG3 NRXN1 NRXN2 NRXN3 NSD1 NSD2 NSUN2 NT5DC3 NTNG1 NTRK2 NTRK3 NUCB2 NUP42 NUP54 OARD1 OBSCN OCA2 ODAD2 OGA OGDH OGG1 OPHN1 OPTN ORC1 ORC4 ORC5 OSBPL11 OTUD7B OTULIN OTULINL OXNAD1 PABPC1L PAFAH1B2 PAK1 PAK3 PAK5 PALLD PALS1 PALS2 PAN3 PAPPA2 PARD3 PARD3B PARG PARP11 PARP16 PARP8 PASK PATL1 PAX3 PBX4 PCBP3 PCCA PCDH11X PCDH11Y PCDH7 PCGF6 PCLO PCMTD1 PCNT PCNX1 PCNX2 PCSK5 PCSK6 PCYT1B PDCD11 PDE10A PDE1C PDE3B PDE4B PDE4D PDE7B PDE8A PDHX PDK1 PDK3 PDPK1 PDS5A PEAK1 PELI2 PER2 PEX1 PEX13 PEX3 PEX6 PGAP1 PGAP3 PGS1 PHACTR1 PHACTR3 PHACTR4 PHC3 PHF12 PHF20 PHF21A PHF7 PHF8 PHIP PHLPP2 PHRF1 PI4KB PIAS2 PICALM PIEZO2 PIGL PIGN PIK3C2B PIK3C3 PIK3CB PIK3CD PIK3R1 PIKFYVE PIP5K1C PITPNB PITPNM2 PKN2 PKNOX1 PLCB1 PLCE1 PLCL2 PLEKHG4B PLEKHH2 PLEKHM2 PLEKHM3 PLOD2 PLPBP PLPPR5 PLXNA2 PLXNA4 PLXNC1 PMS1 PNN POC1B POFUT3 POLB POLD1 POLE2 POLI POLQ POLR2A POLR3A POLR3C POM121 POMT1 POU2F1 PPARA PPFIA1 PPFIA2 PPIL6 PPP1R13B PPP1R21 PPP2R2C PPP2R3A PPP4R1 PPP4R3A PPP6R2 PRDM2 PRDM5 PRELID2 PRELID3A PREX2 PRIMPOL PRKCB PRKCE PRKD3 PRKG2 PRMT9 PROSER2 PROX1 PRPF39 PRR5L PRRC2C PRRX1 PRUNE1 PSD2 PSD3 PSEN1 PSMD5 PTK2 PTPDC1 PTPN12 PTPN13 PTPN23 PTPN4 PTPRA PTPRG PTPRK PTPRM PUM1 PUM2 PUS7L QRICH2 QSER1 QTMAN R3HDM1 RAB11FIP1 RAB23 RAB27A RAB3D RAB3IP RAD18 RAD54L2 RAD9B RADIL RALBP1 RALGAPA1 RALGPS1 RANBP17 RANBP9 RAPGEF5 RAPH1 RARS1 RASA1 RASA3 RASAL2 RASGRF2 RASGRP1 RASSF8 RAVER2 RBBP8 RBL1 RBM20 RBM23 RBM33 RBM39 RBM41 RBM4B RBM6 RBMS2 RBPMS RC3H1 RCAN3 RCL1 RECK REEP1 REL RELCH RELL1 REPS1 REPS2 RERE REV1 REV3L REXO4 RFX2 RFX3 RFX4 RGL3 RGPD5 RGPD6 RGPD8 RGS12 RHBDD1 RHOBTB3 RIC3 RIC8B RICTOR RILPL1 RIMS1 RIMS2 RIN2 RIPK1 RLF RMDN2 RMDN3 RNASEH2B RNF10 RNF103-CHMP3 RNF111 RNF13 RNF144A RNF149 RNF168 RNF169 RNF170 RNF180 RNF19B RNF214 RNF217 RNF24 RNF38 RNPC3 ROBO1 ROCK1 ROCK2 ROR1 ROR2 RORA RPAP2 RPRD1A RPRD1B RPS6KA2 RPS6KA3 RPS6KA5 RPS6KA6 RPS6KC1 RPTOR RRM2 RSBN1L RSF1 RSRC1 RTN3 RTN4 RTN4IP1 RUSC2 RYK RYR3 SAFB2 SAMD3 SAMD4A SANBR SAP130 SATB2 SAV1 SCAF11 SCAF4 SCAF8 SCAP SCAPER SCARF1 SCFD2 SCLT1 SCMH1 SCN8A SCYL2 SDCCAG8 SDK1 SEC24B SEC31A SEL1L3 SELENOI SEMA3C SEMA4B SEMA4G SENP1 SENP5 SENP6 SEPSECS SEPTIN10 SETBP1 SETD2 SETD3 SETDB2 SEZ6L2 SFI1 SFMBT1 SFMBT2 SGTB SH2B2 SH3GL3 SH3RF3 SHANK1 SHANK2 SHKBP1 SHLD2 SHOC2 SHPRH SHROOM2 SIMC1 SIPA1L1 SIPA1L3 SIRAL2 SIRT5 SKA3 SLAIN1 SLAIN2 SLC12A2 SLC16A10 SLC22A23 SLC22A3 SLC25A16 SLC25A24 SLC25A26 SLC2A13 SLC30A6 SLC30A7 SLC35F1 SLC37A3 SLC38A6 SLC38A9 SLC39A8 SLC41A2 SLC43A1 SLC45A4 SLC46A3 SLC4A10 SLC4A7 SLC60A2 SLC6A6 SLC6A9 SLC7A6 SLC8A1 SLC8A3 SLC9A1 SLC9C2 SLCO5A1 SLF1 SLF2 SLK SLMAP SLTM SLX4IP SMAD5 SMARCA5 SMC3 SMG1 SMIM8 SMO SNRK SNRNP48 SNTG1 SNTG2 SNX11 SNX13 SNX25 SNX27 SOBP SOS2 SOX13 SOX6 SPAG1 SPAG16 SPAST SPATA6 SPATA7 SPEN SPG21 SPHKAP SPIDR SPIN1 SPINK5 SPIRE1 SPPL3 SRBD1 SRFBP1 SRGAP2B SSH2 SSX2IP ST18 ST3GAL6 ST6GAL2 ST7L STAC STAC2 STAG1 STAM STAMBPL1 STARD9 STIL STK10 STK3 STK33 STK35 STK39 STK40 STKLD1 STOX1 STOX2 STRN STRN3 STX6 STXBP4 STXBP5L SUCO SUMF1 SUSD1 SUV39H2 SUZ12 SWT1 SYCP2L SYNDIG1 SYNE1 SYNE2 SYNJ1 SYT14 SYT16 TACC1 TACR3 TAF2 TAF4 TAMM41 TANC1 TANC2 TANGO6 TANK TAOK3 TARS2 TARS3 TASOR TASOR2 TASP1 TBC1D1 TBC1D12 TBC1D16 TBC1D19 TBC1D22A TBC1D31 TBC1D32 TBC1D4 TBCD TBCK TBKBP1 TBL1Y TCEA3 TCEANC TCF20 TCF7L2 TCTN2 TDRD3 TDRP TECPR1 TENM3 TENT2 TEP1 TERF2 TET1 TET2 TEX15 TEX2 TEX9 TFAP4 TGFBR3 THADA THAP10 THAP9 THSD1 TIAM1 TIAM2 TIMELESS TIMMDC1 TJP1 TLK1 TM7SF3 TMCC1 TMEM109 TMEM116 TMEM120B TMEM131 TMEM131L TMEM135 TMEM138 TMEM161B TMEM178A TMEM181 TMEM192 TMEM229B TMEM232 TMEM260 TMEM268 TMEM38A TMEM39B TMEM67 TMEM87B TMPRSS7 TMTC1 TMTC2 TNFRSF21 TNIK TNPO1 TNPO3 TNRC6B TNRC6C TOGARAM1 TOP1 TOP6BL TOX2 TPCN1 TPP2 TPST1 TRAF3 TRAF5 TRAPPC9 TRDMT1 TRERF1 TRHDE TRIM11 TRIM24 TRIM33 TRIM35 TRIM62 TRIM69 TRIM71 TRIM74 TRIO TRIP4 TRIT1 TRMT11 TRMT2B TRMT61B TRPC1 TRPC3 TRPM4 TRPM7 TRPS1 TRPV1 TRRAP TSEN2 TSGA10 TSHZ2 TSNARE1 TSPAN18 TTBK2 TTC13 TTC28 TTC29 TTC39C TTC7A TTLL1 TTLL11 TTLL7 TUBGCP3 TUBGCP4 TUBGCP5 TULP4 TUT4 TUT7 TWSG1 TXLNG TXNDC16 TXNL4B TXNRD3 TYW1B UBA2 UBAC2 UBAP2 UBASH3B UBE2G1 UBE2Q2 UBE3A UBE3D UBE4B UBN2 UBQLN1 UBR1 UBR2 UBR5 UBXN11 UBXN2A UGGT2 UHRF2 UIMC1 ULK1 ULK4 UMPS UNC13B UNC13C UNC5D UNC79 UNC80 UNK UPF2 URI1 USP14 USP25 USP28 USP3 USP30 USP31 USP32 USP4 USP42 USP45 USP54 UTP18 UTP4 UTRN VAMP3 VAPB VAV3 VCAN VEGFC VIRMA VMP1 VPS13A VPS13B VPS13C VPS13D VPS35L VPS37A VRK1 VRK3 VWA3A VWA8 VWCE WASHC2C WDPCP WDR17 WDR20 WDR25 WDR31 WDR37 WDR41 WDR44 WDR49 WDR7 WDR89 WRN WWC3 WWP2 XKR4 XPNPEP3 XPO1 XYLT1 YAF2 YEATS2 YIPF7 YPEL1 YPEL2 YTHDC2 YY1AP1 ZBBX ZBTB1 ZBTB11 ZBTB20 ZBTB24 ZBTB35 ZBTB40 ZBTB44 ZBTB46 ZBTB49 ZC3H12B ZC3H12C ZC3H18 ZC3H6 ZC3H7A ZC3H7B ZC3HC1 ZCCHC2 ZCCHC4 ZCCHC7 ZDHHC21 ZEB1 ZFAND4 ZFAND6 ZFAT ZFC3H1 ZFHX3 ZFPM2 ZFR2 ZFX ZFY ZFYVE16 ZFYVE26 ZFYVE27 ZGRF1 ZHX3 ZKSCAN1 ZMYM4 ZMYM5 ZMYND11 ZMYND8 ZNF124 ZNF133 ZNF14 ZNF142 ZNF148 ZNF157 ZNF169 ZNF215 ZNF233 ZNF236 ZNF280B ZNF292 ZNF341 ZNF346 ZNF362 ZNF367 ZNF382 ZNF394 ZNF398 ZNF407 ZNF418 ZNF423 ZNF425 ZNF430 ZNF44 ZNF442 ZNF462 ZNF470 ZNF483 ZNF491 ZNF518A ZNF519 ZNF525 ZNF532 ZNF536 ZNF562 ZNF567 ZNF568 ZNF572 ZNF573 ZNF586 ZNF589 ZNF608 ZNF609 ZNF638 ZNF652 ZNF680 ZNF707 ZNF710 ZNF730 ZNF737 ZNF74 ZNF766 ZNF782 ZNF786 ZNF79 ZNF800 ZNF81 ZNF823 ZNF827 ZNF850 ZNF880 ZNF90 ZNF91 ZRANB3 ZSWIM4 ZSWIM5 ZSWIM6 ZUP1 ZYG11A ZZEF1 ZZZ3
Column: media-2.xlsx-iPSC-derived_neurons-Gene

Paper: PMC10849734
